Source: Rummagene, which extracts columns of genes from supplementary tables. Genes are given as human symbols even where the study used another organism, and not in the table's order.

Genes (14): MBP, SCCPDH, BCOR, DNAH9, ZNF250, DOCK5, CHL1, CDH5, NRXN1, HLA-A, ZAN, TRIM59, EPHB1, ALPK2
Column: EMBJ-37-e98783-s002.xls-Table_EV1-Unnamed_21
Caption: mutations, including six mutations in genes recorded in the cancer gene list (Table 1; **Table EV1**)  Table EV1  Click here for additional data file

Genes (96): CPEB1, KIF24, SPATA24, TBX4, TBC1D2, HLA-B, SALL3, RBM3, KIAA2012, CFH, BST1, FAM229B, C5AR1, HEYL, HLA-C, ADAMTS20, EFEMP2, CCL15, LAMB1, TSPO2, HUNK, COL4A1, FOLR2, LINGO2, FBP1, F2, PEAK1, ELAVL4, BCL2L14, SVEP1, KALRN, ZBTB8B, MGP, NFIL3, TEAD1, FNDC1, SERPINA3, THSD4, HLA-E, TRNP1, HLA-G, IL17RD, SOBP, HES1, STRA8, CHIA, HLA-F, SCN8A, CYB561, UBE3D, ARG1, VDR, CFAP144, CCL23, CFHR3, DTD2, PRMT7, WDR25, ATP8A2, H1-4, BGN, AK7, NCALD, ARHGAP21, TMEM63C, HP, DBX2, CXCL13, MAPK8IP1, SPINK2, ILDR2, SLC22A4, VMP1, CCDC144A, RPL3L, GZMK, NOVA1, HLA-A, P2RX7, FILIP1L, COL5A2, COL1A1, CMSS1, SMPD3, COL3A1, HPR, EGFL7, ABCB10, ESM1, AIG1, CSTA, IGF2BP2, POPDC1, EPAS1, TRIM36, PHETA2
Column: EMBJ-37-e98783-s007.xls-Table_EV6-Unnamed_0
Caption: per differential analysis were then tested for enrichment with the Broad Institute's GSEA tool (**Table EV6**)  Table EV6  Click here for additional data file

Genes (90): PLEKHG2, BRD8, DNAI4, KLRK1, ZBTB7B, SATB1, DGKZ, CLK1, EGR2, TAGAP, CLK4, MAP4K2, CCNL1, RB1, ST3GAL6, DGKE, REL, ARHGAP33, SLC49A4, EIF4A2, TDRP, TIPARP, CD69, HSPBAP1, CDK17, AKR1C3, SKIC2, ZNF395, TBX6, IFNGR1, FAM8A1, NYAP1, RGS14, ANKRD13D, NBEAL2, STK25, RASAL3, MAPK7, NFKBID, HMGN3, HOXA7, MAST3, AKR1C2, CEP95, ARHGEF1, C5orf58, SLC20A1, TDRD5, STRN4, CDH24, CHD3, GABPB1, ZBTB2, KCNH6, LCP2, HSPA4L, SH2B1, CTSV, PRSS16, SLCO3A1, JADE2, FHOD1, ARV1, EZH1, USP19, SUPT20H, DDB2, DDX11, PLK3, AIM2, SESN1, CDK20, OTUD5, CD5, ARHGEF11, NACAD, AKR1C4, AKR1C1, LFNG, CRLF3, PANK4, CD40LG, CA2, FBXL12, C16orf54, LPAR6, KCNH2, PLCB2, PLXND1, ATXN2L
Column: EMBJ-37-e98783-s007.xls-Table_EV6-Unnamed_2
Caption: per differential analysis were then tested for enrichment with the Broad Institute's GSEA tool (**Table EV6**)  Table EV6  Click here for additional data file

Genes (100): CAD, EFEMP2, HES1, POLR1B, EPB41L5, BIVM, FOLR2, KIAA2012, MSL3, HLA-G, HLA-F, SUCLG2, AHI1, DDC, SDC1, NOTCH1, DBX2, MAPK8IP1, RBM3, ZNF503, SLC7A5, POPDC1, GZMK, DTD2, ADAMTS20, SHQ1, INPPL1, FBP1, HLA-E, ATP8A2, PRMT7, HNRNPD, UXS1, CYB561, SMPD3, AMOTL1, STC1, SEPTIN10, NFIL3, P2RX7, CDC42EP4, SUMO3, ELAVL4, IQCH, SALL3, BMP7, OPRK1, EGFL7, PHETA2, CELSR1, FBLN1, ANO10, CPEB1, METTL13, HLA-B, PTPN14, BST1, NCALD, RAB17, CFAP46, CTH, UBE3D, JDP2, ERGIC1, HLA-A, TSHZ2, DUSP9, EPHB4, GCSH, LAMB1, ACOX2, HLA-C, OLFML3, ESM1, NOVA1, LHX2, TBX4, ABCB6, WDR25, CLVS1, TSPAN15, FAM217A, RTKN, SLC45A3, HUNK, NECAB1, PKN3, BID, PLBD2, TBC1D2, RRP1B, STRA8, HEYL, FAM178B, PDGFRB, RASSF8, POGLUT3, TNFRSF8, UACA, AIF1L
Column: EMBJ-37-e98783-s007.xls-Table_EV6-Unnamed_4
Caption: per differential analysis were then tested for enrichment with the Broad Institute's GSEA tool (**Table EV6**)  Table EV6  Click here for additional data file

Genes (91): CA2, ARHGEF1, AKR1C2, RGS14, DGKE, PRKAR1B, TCEAL8, IL4R, AKR1C3, DHRS3, HOXA5, ZNF518B, SMOC1, BACH2, KCNH2, C8orf44-SGK3, RAB32, TDRP, CCDC88A, CRACD, CD69, HSPBAP1, ATP11A, ZBTB4, HOXA7, PAK1, HOXA3, CHD3, GABBR1, STX7, EGR2, AIM2, AP1S2, SLCO3A1, NACAD, SLC35D2, CTSV, CD47, DYNLT5, TBATA, CDK20, TOX3, ARRDC4, SLC49A4, TDRD5, CLEC9A, DNAI4, PYROXD2, TBX6, SUPT20H, LETM2, AKR1C4, HOXA2, TESC, CXCL12, ST3GAL6, GRAMD1B, GLUL, HMGN3, CD5, PIP4K2A, CASTOR2, KLRK1, HPGD, AKR1C1, TLE4, SGK3, ANKRD13D, MCTP2, EID2, PPT1, PCSK1, MAP4K2, KCNMB4, XYLT2, ZNF274, PAX1, CD40LG, EFNB1, DENND5A, PIM2, PRSS16, ZNF827, GPC2, ARHGAP29, FAM174B, NRG2, OTUD5, SAMHD1, SOAT1, NAB2
Column: EMBJ-37-e98783-s007.xls-Table_EV6-Unnamed_6
Caption: per differential analysis were then tested for enrichment with the Broad Institute's GSEA tool (**Table EV6**)  Table EV6  Click here for additional data file

Paper: PMC6043907
